Gene lists read by software from the paper's tables and supplementary files (Rummagene). Names were converted to human gene symbols, whatever the organism studied; row order is not kept.

Genes (250): AATF, ACACA, ACBD6, ADK, AFF3, AFG1L, AGAP1, AK8, AKAP6, AKT3, ALPK1, ANAPC10, ANKS1B, ANTXR2, AP3B1, ARB2A, ARHGAP15, ARID1A, ARID1B, ASCC3, ATF2, ATP9B, AUTS2, BACH2, BCAS3, BCL11B, BEND4, BNC2, BPTF, BTRC, C12orf42, CADPS, CADPS2, CAMKMT, CASK, CASZ1, CCDC171, CCDC178, CCNL1, CDIN1, CDK14, CDK6, CEP112, CHD7, CHD9, CHIC2, CLINT1, CLYBL, CMC1, CNOT4, CNTLN, CSNK1A1, CUX1, CUX2, CYP7B1, DACH1, DACH2, DCDC1, DENND1A, DENND1B, DGKB, DIP2C, DNAH11, DNAJC1, DPYD, DYNC1I2, EBF1, EBF2, EBF3, EFNA5, EFNB2, EHBP1, ELP4, EPHA6, ERBB4, ERCC6, ERI3, ESRRG, ETV1, EXOC4, EXOC6, FAF1, FAM204A, FAT3, FHIT, FIGN, FOXP1, FOXP2, FTO, GLI3, GLRX3, H3-3B, HHIP, HIBADH, HLCS, HMGA2, HNRNPK, IFT43, IKZF1, IMMP1L, INPP5A, INVS, IQCH, JARID2, KCNMA1, KIAA0825, KIZ, KLHL14, KLHL32, LDB2, LEF1, LGR5, LMO3, LMO4, LNPK, LRBA, LRPPRC, LUC7L3, MAML3, MAP1B, MAP2K5, MAP3K20, MAPKAP1, MBD5, MCTP1, MECOM, MEF2C, MEIS1, MEIS2, METAP1D, MGMT, MIPOL1, MMS22L, MRPS9, MSI2, MTX2, MYO3B, NBEA, NEK7, NFIA, NFIB, NIPBL, NOVA1, NOX3, NPAS3, NRIP1, OLA1, PARD3, PAX2, PAX3, PBX1, PBX3, PCCA, PCDH17, PDZRN4, PEX14, PKNOX2, PLEKHM3, POLA1, POLR3B, POU6F2, PRDM6, PROX1, PTCH1, PTPRM, QKI, QTMAN, R3HCC1L, RAB2A, RALGAPA1, RALGAPA2, RANBP17, RBFOX3, RELN, RFX4, RNF220, RPGRIP1L, RPS6KC1, RSRC1, RUNX1T1, SALL3, SATB1, SATB2, SDCCAG8, SETBP1, SHTN1, SKAP1, SKAP2, SKIDA1, SLC10A7, SLC25A21, SLIT2, SMARCA2, SMG6, SOX5, SOX6, SPATA17, SRSF3, SS18, SSBP3, ST18, TAF4B, TBC1D5, TBCA, TCF12, TCF4, TCF7L2, TEAD1, TENM2, TFAP2D, TLE1, TLE4, TMEM260, TOX, TOX2, TOX3, TRIQK, TRPS1, TSHZ1, TSHZ2, TSHZ3, TTC29, URI1, USH2A, VPS41, VTI1A, WDPCP, WDR7, WDR72, WWOX, XRN2, ZBTB16, ZBTB18, ZBTB20, ZC3H3, ZCCHC7, ZEB2, ZFAND5, ZFHX3, ZFHX4, ZFPM2, ZIC1, ZNF407, ZNF423, ZNF462, ZNF521, ZNF536, ZNF608, ZNF618, ZSWIM6
Column: 41467_2024_45381_MOESM4_ESM.xlsx-Supplementary_Data_1-Overlapping_gene

Genes (593): AATF, ABCC4, ABCE1, ACADSB, ACBD6, ACTRT3, ADAMTS16, ADCYAP1R1, ADGRL2, ADGRL4, ADK, ADSS2, AFF3, AGA, AGAP1, AKAP6, AKT3, AKTIP, ALPK1, AMPH, ANO6, ANTXR2, ANXA2, AP3B1, AP5M1, APAF1, ARB2A, ARID1A, ARID1B, ARL4A, ARL6, ARMC1, ARRDC3, ARRDC4, ASCC3, ASCL1, ASXL3, ATF2, ATG4C, ATP11B, ATP5MC3, ATP9B, AUTS2, AXIN2, AZI2, BACH2, BARHL2, BCAS3, BCAT1, BCL11A, BCL11B, BHLHE22, BNC2, BNIP2, BPTF, BRMS1L, BTRC, BUB3, BUD13, C10orf67, C15orf61, C1D, CA8, CADM1, CADPS, CAMK1G, CAMKMT, CASZ1, CCDC39, CCDC93, CCNL1, CD83, CDCA2, CDCA7, CDCA7L, CDK14, CDK6, CDKN1A, CELF2, CELF4, CEP112, CEP120, CEP162, CETN3, CGNL1, CHD7, CHD9, CHIC2, CHN1, CIRSR, CLINT1, CLVS1, CLXN, CLYBL, CMC1, CMPK2, CNOT4, CNTLN, COMTD1, CPLANE1, CRB1, CRB2, CRYZ, CSNK1A1, CSNK1G3, CUX1, CUX2, CXADR, CXXC4, CYLD, CYP26C1, CYP7B1, DACH1, DACH2, DCDC1, DCLK1, DCLK2, DCTD, DDX31, DENND1A, DENND1B, DGKB, DIO2, DIP2C, DKK1, DLX1, DLX2, DMAP1, DNAH11, DNAJC1, DNAJC19, DNAJC24, DPH6, DPYD, DRGX, DTNBP1, DUSP26, DYNC1I2, EBF1, EBF2, EBF3, EDNRA, EDNRB, EEF1E1, EFNA5, EFNB2, EGLN3, EHBP1, ELP4, ENGASE, EPC2, EPCIP, EPHA4, EPHA6, EPHA7, ERBB4, ERCC6, ERI3, ESRRG, ETAA1, ETNK1, ETV1, EXOC4, EXOC5, EXOC6, EYA1, FAF1, FAM133B, FAM241A, FANCC, FANCL, FAT3, FAXC, FBXL4, FEZ1, FEZF1, FEZF2, FGF1, FHIT, FIGN, FIGNL1, FOXD1, FOXG1, FOXO3, FOXP1, FOXP2, FOXP4, FTO, FXR1, FZD1, FZD5, FZD8, G2E3, GALK1, GAP43, GAPVD1, GAS1, GATA3, GBE1, GBX2, GCC1, GGACT, GJA10, GLI3, GLRX3, GPATCH2, GPATCH2L, GPD2, GPR180, GPR26, GPR34, GRB14, GRHPR, GXYLT1, H3-3B, HADH, HHIP, HIBADH, HIF1AN, HLCS, HMGA2, HNF4G, HNRNPA3, HNRNPK, HSPA12A, ID4, IFNGR1, IFT43, IGF1R, IL20RB, IMMP1L, INPP5A, INSIG2, INSM1, INSM2, INVS, IQCH, IRX1, IRX2, IRX3, IRX4, IRX5, IRX6, ISL1, ITGA1, JARID2, KAT6B, KCNH7, KCNJ3, KCNMA1, KCTD1, KCTD3, KIF2A, KIRREL3, KIZ, KLHL1, KLHL14, KLHL32, KLHL4, KPNA2, LDB2, LEF1, LHX1, LHX4, LLPH, LMO1, LMO3, LMO4, LNX1, LNX2, LOXL4, LRBA, LRGUK, LRP12, LRPPRC, LSM11, LSM6, LUC7L3, MAB21L1, MAB21L2, MAML3, MAP1B, MAP2K5, MAP3K7, MAPKAP1, MBD5, MBIP, MBOAT1, MCTP1, MDFIC, MECOM, MEF2C, MEIS1, MEIS2, METAP1D, MGMT, MGST1, MGST2, MICALL2, MIPOL1, MITF, MKI67, MLF1, MLLT10, MMS22L, MPDZ, MPPED2, MRM1, MRPL37, MRPS27, MRPS9, MSI2, MTIF3, MTX2, MVB12B, MYO3B, MYT1L, MZT1, NAA30, NBEA, NDFIP2, NEBL, NEDD1, NEK7, NEUROG2, NFE2L3, NFIA, NFIB, NFKBIA, NIPBL, NKX6-1, NKX6-2, NNMT, NOVA1, NPAS3, NPVF, NR2E1, NR2F1, NR2F2, NR4A2, NRIP1, NRP1, NRSN1, NSMAF, NUF2, NXPH1, OBI1, OLA1, OLIG2, ONECUT1, OSTM1, OTX1, OTX2, OXR1, PACRGL, PAPOLA, PAPOLG, PAQR3, PARD3, PARP8, PAX2, PAX6, PBX1, PBX3, PCCA, PCDH17, PCMTD1, PDZRN4, PEX14, PEX2, PHETA1, PIGV, PKHD1, PKIA, PKN2, PKNOX2, PLCL1, PLCL2, PLEKHM3, PLXNA2, PMFBP1, POLA1, POLL, POLR1D, POLR3B, POU3F1, POU3F2, POU3F3, POU4F1, POU4F2, POU6F2, PRDM13, PRDM6, PRKD1, PROX1, PSAT1, PSIP1, PSMD14, PSMD7, PTBP2, PTCH1, PTF1A, PTGR3, PTPRM, QKI, QNG1, QTMAN, R3HCC1L, RAB11FIP2, RAB12, RAB2A, RAD23B, RALGAPA1, RALGAPA2, RANBP17, RAPGEF2, RAPGEF5, RARB, RASEF, RASSF10, RBFOX3, RBL2, RBM26, RCN1, RELN, REV1, RFX4, RIC8B, RNF144A, RNF144B, RNF220, RORB, RPGRIP1L, RPL34, RPLP1, RPS24, RPS6KC1, RRAGC, RRP15, RSRC1, RUNX1T1, RWDD3, SALL1, SALL3, SAMSN1, SATB1, SATB2, SDCCAG8, SETBP1, SH2B2, SH3GL2, SHOX2, SHTN1, SIX3, SKAP2, SKOR1, SLC10A7, SLC25A12, SLC25A21, SLC26A7, SLC30A9, SLC35B3, SLCO5A1, SLF1, SLF2, SLIT2, SMAD2, SMARCA2, SMYD2, SNX10, SNX11, SNX7, SOX1, SOX11, SOX2, SOX3, SOX5, SOX6, SP3, SP4, SP8, SPATA17, SPRED2, SPRY2, SPRY4, SRR, SRSF3, SS18, SSBP3, ST18, STK33, TACR3, TAF3, TAF4B, TANK, TAPT1, TBC1D5, TBCA, TBX2, TCF12, TCF4, TCF7L2, TEAD1, TENM2, TENM3, TES, TEX10, TFAP2A, TFAP2B, TFAP2D, TFB1M, TFEC, THAP2, THRB, TIPARP, TLE1, TLE3, TLE4, TM2D1, TMEM161B, TMEM182, TMEM242, TMEM260, TMEM53, TMPO, TNRC6C, TOX, TOX2, TOX3, TRIQK, TRPS1, TSHZ1, TSHZ2, TSHZ3, TUT7, TXNL1, UBE2V2, URI1, USH2A, USP25, VAX1, VLDLR, VPS41, VRK1, VRK2, VSTM4, VTI1A, WDPCP, WDR41, WDR7, WDR72, WFIKKN2, WWC1, WWOX, XRN2, YAE1, YTHDF3, ZBTB16, ZBTB18, ZBTB20, ZC3H3, ZCCHC7, ZEB2, ZFAND2A, ZFAND5, ZFHX3, ZFHX4, ZFP64, ZFPM2, ZGRF1, ZIC1, ZIC3, ZIC4, ZIC5, ZMIZ1, ZMYND11, ZNF217, ZNF281, ZNF326, ZNF407, ZNF423, ZNF462, ZNF503, ZNF507, ZNF516, ZNF521, ZNF536, ZNF608, ZNF618, ZNF644, ZNF703, ZNF800, ZSWIM6
Column: 41467_2024_45381_MOESM4_ESM.xlsx-Supplementary_Data_1-Target_gene

Genes (341): AAGAB, AATF, ABCE1, ACADSB, ADGRL4, AFF3, AKAP6, AKT3, AKTIP, ANKRD40CL, ANXA1, ANXA2, AP3B1, ARB2A, ARF5, ARHGAP15, ARID1A, ARRDC3, ARX, ASCL1, ATG4C, ATP5MC3, ATP6V1G3, AUTS2, AXIN2, BACH2, BARHL2, BCL11A, BCL11B, BEND4, BHLHE22, BNC2, BTRC, BUB3, C11orf58, C12orf42, C15orf61, C16orf78, C17orf58, C17orf78, CAMKMT, CASZ1, CCDC171, CCDC178, CCDC39, CCNL1, CDCA7, CDCA7L, CDIN1, CHD7, CHD9, CHIC2, CLINT1, CMC1, CNTLN, CSNK1A1, CUX2, CYP7B1, DACH1, DACH2, DBX2, DCTD, DDX31, DEFB112, DENND1A, DENND1B, DFFA, DLX1, DLX2, DMRTA2, DNAJC1, DPCD, DYNC1I2, EBF1, EBF2, EBF3, EEF1E1, EFNA5, EFNB2, EGLN3, EHBP1, ELP4, ENGASE, ENO4, EPC2, EPCIP, EPHA6, EPHA7, ESRRG, ETAA1, ETNK1, ETV1, EXOC5, EXOC6, FAF1, FAM133B, FAM204A, FAM241A, FBXL4, FEZF1, FEZF2, FIGN, FOXB1, FOXD1, FOXO3, FOXP2, FZD1, G2E3, GALNT17, GALNT5, GAS1, GBX2, GJA10, GLI3, GLRX3, GPAT3, GPATCH2, GPD2, GPR26, GRB14, GRHPR, GSX1, GYPA, HHIP, HIBADH, HMX3, HNF4G, HNRNPA3, HNRNPK, ID4, IFNGR1, IL20RB, IMMP1L, INSIG2, INSM1, INSM2, INVS, IRX1, IRX3, IRX6, ISL1, ITGA1, KCNH7, KCNU1, KCTD3, KIAA0825, KIZ, KLHL14, KLHL32, LDB2, LHX8, LMO1, LMO3, LMO4, LNPK, LRPPRC, LSM11, LSM6, MAB21L1, MAB21L2, MAFA, MAML3, MAP2K5, MAP3K7, MAPKAP1, MBIP, MDH1, MECOM, MEIS2, MGMT, MIPOL1, MLLT10, MMS22L, MPPED2, MTIF3, MTX2, MYT1L, MZT1, NAA11, NBEA, NEK7, NEUROD6, NEUROG2, NFATC1, NFIA, NFIB, NIPBL, NKX2-4, NKX6-1, NKX6-2, NNMT, NOVA1, NOX3, NPAS3, NR2F1, NR2F2, NRIP1, NRSN1, NSMAF, NXPE2, NXPH1, NYX, OLA1, OLIG2, OLIG3, ONECUT1, OSTM1, OTP, OTX2, PAX2, PBX1, PBX3, PCDH17, PDZRN4, PEX2, PGBD3, PKIA, PKN2, PKNOX2, PLEKHM3, PLXNA2, POLR3B, POU3F2, POU4F1, POU4F2, POU5F2, POU6F2, PRDM13, PRDM14, PRDM6, PRKD1, PROX1, PSAT1, PTCH1, PTF1A, PTGR3, PTPRM, QKI, QTMAN, R3HCC1L, RAB11FIP2, RAB2A, RANBP17, RARB, RASEF, RCN1, RELN, RFX4, RGS5, RNF133, RNF220, RPGRIP1L, RPS6KC1, RSRC1, RUNX1T1, SALL3, SATB1, SH2B2, SHOX2, SHTN1, SIM1, SIM2, SKOR1, SLF2, SLIT2, SMAD2, SMARCA2, SMIM21, SOX1, SOX2, SOX21, SOX3, SOX5, SP3, SP8, SPACA9, SPATA31D1, SPATA31D4, SPATS1, SPRED2, SRSF3, SS18, SSBP3, STRA8, TBCA, TBX2, TCF7L2, TENM3, TEX29, TFAP2B, TFAP2D, TFEC, TGFB3, TIFA, TLE1, TLE4, TMCO5A, TMEM174, TMEM182, TOP2B, TOX, TOX2, TOX3, TRIQK, TRPS1, TSHZ1, TSHZ2, TSHZ3, TSPAN8, TTC29, TXNL1, UNCX, UNK, URI1, USH2A, VPS41, VRK1, VRK2, VTI1A, WDR72, WWOX, XKR9, YAE1, ZBTB18, ZC3H3, ZCCHC7, ZEB2, ZFAND5, ZFHX3, ZFHX4, ZFPM2, ZIC3, ZIC4, ZMYND11, ZNF326, ZNF423, ZNF462, ZNF521, ZNF536, ZNF608, ZNF618
Column: 41467_2024_45381_MOESM7_ESM.xlsx-Supplementary_Data_4-Peak2GeneLinkage

Genes (40): ADK, AKT3, ALPK1, AP3B1, ARB2A, ATF2, CAMKMT, CASZ1, CHD7, DENND1A, DENND1B, DPYD, ELP4, EPHA6, ERCC6, ESRRG, H3-3B, IFT43, JARID2, KIZ, LDB2, LRBA, NBEA, PAX2, PEX14, PLEKHM3, PRDM6, PTCH1, RAB2A, RPGRIP1L, SDCCAG8, SMARCA2, TCF4, TEAD1, TMEM260, USH2A, WDPCP, ZEB2, ZFHX4, ZNF423
Column: 41467_2024_45381_MOESM8_ESM.xlsx-Supplementary_Data_5-Overlapping_gene

Genes (45): ALPK1, AP3B1, ARL6, CEP120, CHD7, CHN1, CRB1, CRB2, DPYD, DTNBP1, ELP4, ERCC6, EYA1, FZD5, GALK1, IFT43, KAT6B, KIZ, MAB21L1, MAB21L2, MITF, NR2F1, OTX2, PAX2, PAX6, PEX14, PEX2, PRDM13, PTCH1, RARB, RPGRIP1L, SDCCAG8, SIX3, SOX2, TAPT1, TCF4, TEAD1, TENM3, TFAP2A, USH2A, VAX1, VLDLR, WDPCP, ZEB2, ZNF423
Column: 41467_2024_45381_MOESM8_ESM.xlsx-Supplementary_Data_5-Target_disease_gene

Genes (29): ALPK1, AP3B1, CHD7, CRB2, DTNBP1, ELP4, FZD5, GALK1, KAT6B, KIZ, MAB21L1, MAB21L2, NR2F1, OTX2, PAX2, PAX6, PEX14, PEX2, PTCH1, RARB, SDCCAG8, SIX3, SOX2, TCF4, TENM3, TFAP2A, USH2A, ZEB2, ZNF423
Column: 41467_2024_45381_MOESM10_ESM.xlsx-Supplementary_Data_7-Target_disease_gene

Genes (5): AHR, FRMD7, GPR143, IRX1, SLC38A8
Column: 41467_2024_45381_MOESM12_ESM.xlsx-Supplementary_Data_9-Wild-type

Genes (20): ANHX, CRX, DMRT1, FOXN3, HOXC4, MAX, MSX2, NKX2-5, NOBOX, OVOL2, PAX4, PAX6, PROP1, VAX1, VENTX, VSX1, VSX2, WT1, ZFHX2, ZNF200
Column: 41467_2024_45381_MOESM12_ESM.xlsx-Supplementary_Data_9-Transcription_factor

Genes (26): CHN1, CRB1, DPYD, ELP4, ERCC6, FZD5, GALK1, IFT43, KAT6B, KIZ, MAB21L1, OTX2, PAX2, PAX6, PEX14, RARB, RPGRIP1L, SDCCAG8, SIX3, TCF4, TEAD1, USH2A, VAX1, WDPCP, ZEB2, ZNF423
Column: 41467_2024_45381_MOESM17_ESM.xlsx-Supplementary_Fig_2A-Gene

Genes (25): CRB1, DPYD, ELP4, ERCC6, FZD5, GALK1, IFT43, KAT6B, KIZ, MAB21L1, OTX2, PAX2, PAX6, PEX14, RARB, RPGRIP1L, SDCCAG8, SIX3, TCF4, TEAD1, USH2A, VAX1, WDPCP, ZEB2, ZNF423
Column: 41467_2024_45381_MOESM17_ESM.xlsx-Supplementary_Fig_2B-Gene

Paper: PMC10881467
